Paper: PMC8260656 (part 2 of 2)
Gene lists read by software from the paper's tables and supplementary files (Rummagene). Names were converted to human gene symbols, whatever the organism studied; row order is not kept.

Column: 41467_2021_24380_MOESM3_ESM.xlsx-UP_Down-Genes_downregulated_by_WTERG_versus_EV_empty_vector
Caption: Supplementary Data 1
Genes (1528): ARL6IP6, MKRN3, SLC22A11, RAPH1, SP4, MOB1A, SNX30, TLR2, ANKRD34A, GKAP1, FAM174A, ATG9A, TMEM64, TMEM33, ANP32E, CADPS2, FGL1, HOMEZ, SLC50A1, PPP2R3B, ARRDC4, CD83, CASP10, SMC4, SCIN, C4orf46, RASD1, SNAI1, ACSM3, FRMD5, NLN, TLL1, RIN2, EIF2AK3, RBM23, RNASE4, MOCOS, DHRS3, GMNN, CHD9, PIGR, IGF2BP3, EFS, ZNF850, C1QTNF3, LRRFIP1, IRX5, DNAJC3, TASOR2, SLC38A2, GAS6, PKMYT1, BTD, TMEM135, LRRC63, LPAR6, ABCE1, KLF8, NOVA1, ZBED8, PTBP3, PLEKHS1, TCF7L2, ARMCX3, CEP76, MAP2K6, ZNF320, AURKB, ARHGAP19, CENPF, RNMT, TAF5, DCAF5, MTFR2, TNFRSF14, SUCLG2, H2AC21, TAPBPL, COQ5, ATP11A, FANCD2, CEP85L, G2E3, AFG1L, CDH18, METTL4, PTGS2, ZNF107, CERS4, CASP5, RNF144B, FSTL1, CRYZ, NUPR2, MGAT4A, NR4A2, PAGR1, ZBTB21, FPGT, RHBG, CRYBG3, TTC39A, DCK, PPP2R5A, CREM, NAALADL2, DDX60, HEG1, ZNF461, TPGS2, PTTG1, MR1, TMEM170A, COBL, FGD4, CT45A5, TMEM38B, SPMIP6, CCDC112, TWSG1, AP1S3, TSPY3, EFCAB11, SLC35G1, P2RY2, SUSD6, TCOF1, MLF1, PDIA6, ARHGAP10, CEP192, ZNF174, IL17C, DHRS2, ADM, BMERB1, ITM2B, RASA1, FTHL17, SLITRK6, PHLPP1, FOXRED1, ZNF614, AKAP7, NDUFV3, ZC3H12C, PBK, RHOV, F2RL1, CDHR3, CAPN13, ZNF200, USP31, MMD, CXXC4, IFI44L, ASPHD1, RDH12, CIAO2A, MTA3, SIDT1, TSLIG2, CFDP1, PCNA, DERA, EPHA7, PPFIBP2, ABHD18, KIF25, CNTRL, ITFG1, RBP7, EIF5A2, GSTT1, IL1R2, CD47, MATN4, FBXO32, RDH10, DPY19L4, ZFP82, H1-4, MADD, BCHE, DUSP1, STX3, PPA2, HIRIP3, PCDHB8, INTS14, ARHGEF9, THAP10, TLCD4, RASL11A, PPP3CA, ZNF729, SLC51A, DEPDC5, CLEC7A, PRAME, ARRDC3, KICS2, C1QTNF6, EFCAB3, ZNF626, LOC101929614, NRM, HSBP1, SLC38A1, PLEKHG5, MYNN, ARL5B, LRRC32, PRKD1, ARPP19, CCNB2, LUZP2, SOS2, SEC24A, TRIP13, TRIM2, SOWAHD, TSPY10, TUBB4A, SPRYD7, AKAP5, FYB2, MKRN2OS, SETDB2, REPS2, FOSB, SELL, HELZ2, KIF14, METTL15, ASZ1, ANKRD36B, PSRC1, ZNF165, ARL6IP1, MSI2, RNFT1, NCAPG2, NUCKS1, TMTC3, CDK8, MEIG1, BAGE4, ELF5, CNST, SLC10A7, NFATC1, ABCB7, TSC1, DUSP19, TAB3, XG, ANG, NAV3, SLC16A2, CD79A, SLC17A5, DOCK4, EGR1, SLC6A9, ATF7IP, NFIA, NUDT15, LNPEP, TMEM41B, IGF1, GPR180, IRF1, KIF16B, ARHGAP28, ACSF2, H2AC16, NEURL3, SLC35A3, MAN2A1, TUBB2A, F5, CTBS, UGT2B11, AGR2, LPA, C5orf63, DOK7, SPPL2A, PSMG2, SP110, RFC3, GINS3, RBPMS, NADK2, PLGRKT, FAM124A, TNFAIP8, CKAP2, ELOVL6, PLPPR1, IKZF2, RNF43, NMRK1, FEZ2, PTPRK, ADCY9, ZHX1, ALDH3B2, CARS1, INTS13, RPS29, NPHS2, NUP93, VDR, RSRC1, SACK1D, FGFR1OP2, PTGR3, PTPN2, TPM4, HDX, TET2, PDE4D, SAMD13, KLHL5, PER3, PIGC, CAMTA1, CYRIA, NEK2, CALML3, SGO1, ABCA1, NAA16, SUCLA2, ECI2, PRMT9, CMTM1, TNFSF15, RAD51B, ST3GAL4, FAM167B, TRAM2, CXCL5, HOXC12, ACVR2B, IKBIP, SNX10, DCP2, GFPT1, SYPL1, TMPRSS13, RNF26, ZNF383, SBF2, ERCC6, TMEM116, PHAF1, ZNF254, ZNF57, NBPF6, NOX1, TRIB1, CPA3, PCBD1, NRIP1, DPYSL5, LCP1, IPMK, PLA2G4A, NOTCH2, SETD7, DIAPH3, TM7SF3, TBC1D31, SPINK5, PTPN13, ZNG1E, COLEC12, TJP3, MMP24, SV2C, RGS17, RBFOX2, SLC66A3, CEP68, CRAT, PROS1, XBP1, KRT17, BBS2, FHIP2A, WNK3, UGT8, ZNF732, MVP, ENOSF1, GDE1, NEIL3, ITGA1, TCEAL9, TTC29, TFRC, ANKRD12, GTSE1, CLDN12, C8orf58, ETV6, SPOP, UBD, USP15, TRAPPC13, AMIGO2, HNRNPLL, GLG1, ZWILCH, CYB5R5, PLEKHA2, NKX2-1, H2BC9, MAP3K4, LIPT2, TTC39B, TLR3, TUBB, LAMB1, SERPINI1, ELOVL1, CEP120, BCL7C, PSKH1, RNF216, SLC7A11, PDIK1L, TMEM17, GALNT4, DEPDC1, DDHD2, TCF4, MYL6, MANEA, COL16A1, DCPH1, USP10, CA14, SKA3, WLS, PLK1, NHLRC3, NBEAL1, NRBF2, SACK1F, LOX, SYNGR1, TTR, PPP3CB, TMSB15B, ZNF257, FOS, TMBIM6, CDS2, MAPKAP1, DOK6, ST6GALNAC4, MBD2, DNAJC12, MRPS18B, RRN3, LGR4, EDN1, ZNF891, OXR1, S100A4, UBR2, CNEP1R1, TSHZ1, H2AC6, OASL, WDR59, CDC23, BLNK, ULK2, ZNF277, SMG1, ZNF844, EPB41L5, PPP1R15A, KAT2B, ZNF778, PHTF2, SLC22A10, SPRY1, SMN1, PLCD1, HDIP1, TMEM160, POU2AF3, SCAI, DUSP16, MYO1F, HES4, CENPH, DGKH, EDEM3, NOD1, LONP2, ZNF267, KIF20B, NLRX1, PRAC2, C12orf60, ECT2, STUM, TP53TG3, CHRM3, TFPI, RPRML, ZFP1, MAP1LC3B, FKBP6, H3-3B, ATG13, SWAP70, DPAGT1, ZNF701, H2AC14, ONECUT3, ZMYND15, SALL2, SIPA1, HSPA4L, BORA, ZDHHC13, PALM3, TXNDC5, ZNRF3, PRDX3, PLAAT4, UBFD1, TRIM34, APOBEC3B, TRAK1, CCNO, RNF40, FRAT2, RDM1, SLC25A35, PAK1, LDLR, PUDP, SORBS1, KLF6, CCL2, UBE2C, PI3, TMSB4X, CDH26, METTL18, TBC1D8B, SLC30A4, PDCD10, C18orf54, VSIG10, HSD17B7, ADD3, ZSCAN20, ARHGAP11A, CTTNBP2, SMIM5, RGS14, ZCCHC7, ABCA12, MMUT, MALL, USP9Y, CXCL2, RGMA, GLS, ATG4C, TMEM184C, ACADS, MMP10, BIRC3, RABGGTB, ERVMER34-1, RANBP3L, MCTP2, CNKSR3, USP11, SOD2, TNFSF10, ZBBX, ATP2A1, ZDHHC20, TUG1, DNAAF9, SACM1L, CTAG1A, CWC22, PLPP5, STEAP2, DENND10, MYT1, GALNT14, SH3RF1, SRPK2, CPT1C, RFX6, CD164, IER5, TMT1A, ATP2C2, ZNF501, VWA2, TGIF1, GRAMD1C, GDPD3, TESK2, FRMD4B, H2BC18, GALNT3, CEP55, ANKS1B, PANK3, YLPM1, SSX4B, ESYT3, ACSS2, OR51E1, OAS2, ANKRD18B, STARD4, CCN1, CLEC2D, KCNJ3, PARP8, SIAH1, STON1, ZKSCAN2, SBSN, NINL, RYR2, LBR, RSBN1, EGFL7, STAT1, PPT2, CBX5, CCDC85A, CNTLN, FAM184A, LPCAT2, BLTP3B, ZNF10, SUV39H2, PDE4DIP, RNF38, CCL27, NCEH1, ARHGAP27, RASL10B, CDKN3, CTH, CALM3, SPIN3, GSAP, MED4, LRG1, ERO1B, C5orf34, VNN2, GJB1, KHDRBS3, TMPRSS11E, PRSS22, FAM241A, LNP1, GAREM2, RALGPS1, TMEM45A, SLC1A3, GBA3, LARS2, RBM47, TMEM87A, ZBTB26, MMP7, CABLES1, ZNF703, FOXN2, SLC60A1, FNDC3A, CCNA2, S100A13, PHKB, BDKRB2, ASPH, TMPO, NARS1, SLC16A14, ERAP1, PSAT1, AURKA, CDK10, MED8, JPH1, BCL9L, FZD6, JMY, CCNT1, NFIB, MINDY1, RNF170, TUBB8, H3C10, ZFY, TMPPE, VCY, PSME2, ME2, CHM, TGDS, SSX3, ATRAID, ABL1, C3orf18, ASB1, FCGBP, PPME1, KCNMA1, BEND7, PTPRR, HSD17B6, CHAC1, BAG4, KAT8, PEX6, INTS4, LNX2, ANXA4, CYP20A1, SH2D3A, ZPLD1, ADGRG6, DDC, NIPAL3, KCNU1, TPX2, LAMB3, GULP1, SLC9A5, FIGNL2, FBXL14, PBX3, LRRC31, MED30, ERBB2, FUOM, DDX3Y, KLF10, GINS2, ANAPC1, ZSCAN31, WWOX, RNF148, C17orf100, CENPK, KDM5D, UGT2B15, TLCD4-RWDD3, SHCBP1, H2AC12, GDF15, LRIF1, RAB27B, NIPAL1, NFKB1, SCNN1A, WDR41, BRWD1, RBM33, TANK, TRIM68, CTSV, DEPDC4, ANXA9, SAMD8, SHISA3, H2AC7, WTAP, MRPL35, CAPZA2, SPACA4, ATXN7L1, H3C6, CDCA7L, H2AC4, NUDT7, RCAN3, GRB10, SSX2, PGAP6, ATF2, ZNF845, ACTL8, ESD, GRB14, ENPP5, NUDT1, MYOM1, SPTLC3, RIMS3, SACK1G, HOXC8, AIF1, TCIM, PROCR, ATL2, FUT3, C1GALT1, DEPTOR, PDCD6, WDR4, H2BC12, AJUBA, DRAM1, GRAMD4, PLA2G2A, IL15, ITGA5, IFI44, HEATR3, RTKN2, MTX3, OSMR, MOV10, GTF2H2C_2, PRDX4, IARS1, C12orf75, SLC25A15, CLDN8, CASP7, AARS1, CDH7, KRT14, C2orf72, MFSD8, PLCB2, SRGAP2C, DNAJB9, HAUS4, H2BC13, GALK2, H1-5, ALCAM, GPR143, ERI2, PLA2G3, DHX38, TSPAN8, PTTG2, STRADB, FGF7, GNPTAB, STARD13, ZNF493, MARVELD2, ACOXL, FAM110C, BRDT, RPRD1A, COMMD10, ARG1, PRKAA2, SMPDL3A, EPB41L2, DHFR2, DMTN, MRPL18, PAN3, MX1, HEATR5A, TTPA, KIF2C, SACS, SLC7A5, IDS, CASP4, IFI6, HYCC1, CLMB, RNF207, PLAU, ZAR1L, ETV3, COTL1, WWC3, EEA1, EPHX4, ZNF726, NSD2, WASF3, CHMP4C, IFIT2, SKA1, ESCO1, PINK1, H3C11, ZNF532, ACSL1, NUP35, ZMYM6, C2CD3, SHC1, SSX7, FBXO2, ISG15, IRF7, PPP1R21, TSPAN12, SLC16A10, GPR137B, NFKBIZ, WAPL, KIF20A, H2AC8, SYNM, FAM91A1, HECTD2, SEPSECS, MAP3K8, ING3, ROCK1, TMED5, ACRV1, FEM1B, CNP, SLC36A4, NRAS, HOXB2, NUP62CL, GOLGA6L9, ITPRID2, IFI35, RAP2C, COG3, TAF4B, GTF2B, CAB39L, RAB26, CHST15, DHRSX, PLAC1, ELF1, SEPTIN12, PDK3, MAP4K2, H2AC13, CLOCK, HMMR, SEC24D, JADE1, SHKBP1, RASGRP2, PDSS2, CCL8, SYBU, IL4R, FAS, HACD2, SLC22A3, SASS6, HROB, MMS22L, H2BC11, NUF2, PDK2, ADAT1, LRRC70, PRIM2, H2AJ, RPH3A, PARPBP, ALG10, UNC13B, TUBB6, VNN1, ZNF823, CKLF, CMC2, ZNF442, SLCO5A1, SGMS1, ATP2B1, PCCA, GNAS, DGKZ, TRAPPC2L, ATXN3, VWF, ZC3H12A, PRR11, ATF3, MICA, POLR1D, ERBIN, HNRNPA3, ELF3, RIPOR2, UGT2B4, RAD54B, TTK, FBXO31, CD46, NCAPH2, ANKRA2, LATS1, H1-3, MUCL1, SEPHS2, PRIM1, RUMY1, IFIH1, ANXA5, TUBGCP4, TTF2, USP6NL, GMCL1, KMO, UGT2B10, CENPA, TUSC1, CLIC4, FAM53C, LDAF1, CDR2, UGT2B7, NLGN4Y, GEMIN2, GIN1, MEIS1, ATF7IP2, FKBP14, C16orf89, ZBTB25, DUS4L, TRPS1, RIC1, TNFSF4, EWSR1, MCM8, ZNF616, HAUS1, TOB1, ZNF484, PMAIP1, THEM4, PIF1, LAMP2, TARP, L3MBTL3, ZNRF2, SLC19A2, GASK1B, VWA8, TGFBR3L, TP53TG3C, PAGE4, TNF, ZNF433, EXOC4, TRIM5, CCL20, KIAA1328, MAP3K13, BMX, TNFAIP3, RIOK2, SQOR, GJB2, TLE3, VASP, ASMTL, ABCG1, AIF1L, CPAMD8, PHTF1, ZNF248, RNF103, FUT4, H1-2, GOLPH3L, FAM13A, GBP3, SEMA4F, PUS10, AP3S1, BHLHE40, TRAP1, PRSS27, FRG1, GSTCD, TK2, NIPSNAP3A, CENPE, FIGN, ERCC4, DNAJB4, WNT4, PEX13, ZNF727, MLLT3, COL9A3, H2BC5, IMPA2, USP45, PLPP2, PDLIM3, KRTAP19-7, MDM4, CUL2, H2AC15, RTN4IP1, CHCHD7, DEPDC1B, TOX3, CT45A1, MIOX, OSBP2, MIPEP, FRY, DYNLT3, KNL1, L3MBTL1, PDS5A, SPAG4, PABIR2, KLF5, CES1, TROAP, APOL1, SUV39H1, CECR2, HCAR3, GMIP, PLCB4, ZCCHC24, SLC16A9, JAK1, GOLT1A, SPDL1, OSCAR, DHFR, MKLN1, BTN2A2, FMR1NB, PKIB, PLA2G15, RBL2, NCOA1, FNDC3B, FCGR2A, SYTL4, MVD, CAPN3, EARS2, P2RX5, GPX8, ATP8B1, STAG2, LCOR, SSBP2, RTTN, E2F5, EEIG2, LGALS8, NDC1, LRFN2, ATG10, RASSF5, KARS1, RPS6KA6, TSPAN6, MAPK9, LPAR2, HES1, FANCA, AFF1, HRCT1, ASAP2, PPP2R5C, CHCHD2, KLK3, ZNF610, EIF4B, HLTF, CDC42EP1, GOLIM4, PRB3, PLSCR1, PPM1M, CEP63, PARP14, ZDHHC17, SRGAP3, EIF1AY, LDHD, C2orf69, TMX4, ZNF488, FAM217B, CKS2, TAPBP, ALDH2, NDC80, NPL, MMP15, LMNTD2, SLAIN1, OCLN, GALNT1, TBC1D4, WHRN, ZBED3, BRCA2, DENND1B, MAGEA1, ZNF684, AGFG1, KRCC1, IER3, TMC8, ATMIN, TMEM267, RUMY4, EGF, BEST4, AUTS2, ATP1B1, DORIP1, NAIP, NSMCE4A, TP53TG3D, SIX1, EMB, B4GALNT1, IFI27, VPREB3, RSBN1L, TIGD7, PCDHB16, TXNDC11, SHLD1, MTFR1, GSTA5, HSD3B7, SEC23B, KAZALD1, AIFM2, HES5, KBTBD2, BICD1, SVIP, PJVK, FOXN4, ARHGAP18, N4BP2L2, CLEC18B, ACP3, ZIC2, SI, DOC2A, EIF1B, GARIN4, NFIL3, PPARGC1A, EXOC7, NUDT4, S100PBP, MKI67, PPP1R1C, CHODL, ZYG11B, HADH, SH3BGRL, H2BC21, ANKRD2, APOL2, B2M, OSBPL1A, KRABD5, POC1A, C1RL, SELENOV, CC2D2A, ADRB1, NTAN1, C19orf33, PLEKHF2, YIPF4, TXK, TXNIP, CEP97, TBPL1, TCEA1, ZIC5, IL1RAP, NHLRC2, SLC33A1, PTPN11, PPEF1, BTN3A2, GSKIP, ARG2, SMIM14, RNASEH2B, NUDT21, GGH, FAM47E, PAG1, HPSE2, FFAR2, KLF4, KIAA1217, PLK4, ABLIM1, LOXL1, PCGF5, SEMA3C, CHMP1A, MPHOSPH6, ROCK2, TCEAL8, ESCO2, HEXB, MLYCD, FSIP1, SLC38A6, AP4S1, CNOT7, ST7, NDUFV2, LARP1B, EML5, GIMAP2, ACADSB, TGM3, CCDC116, MSANTD4, DZIP3, CHML, STXBP6, ASAP3, NR2F1, BIVM, ZDHHC15, CP, BTN3A1, MCM7, TUBA1C, ALB, DNAAF3, MELK, PTPN14, FZD2, RMI2, CYP11A1, VPS4B, JADE2, XIAP, H2AC17, ACSL5, NGDN, FERMT1, ZNF519, APH1B, MTCH1, STK17B, ZMYM2, YES1, HERPUD1, CPD, KLF11, ACKR3, GYG2, H2BC3, SEH1L, TBX5, PPM1N, GAS2, VAC14, CENPI, INTS6, MON1B, LUM, SOHLH2, TTBK2, AKAP9, ANKRD11, KLHL36, VAX1, PCDHGB1, MBP, POC1B, GCG, CEP128, TMEM167B, DLGAP5, SNPH, RNF145, TNNT1, SPAG5, HDAC8, LAMA1, CHRM2, RPS6KA3, CCSAP, PRKACB, NEMP2, RNF223, KRAS, MAGEC2, SPINK1, ACE2, ZNF695, NUP58, TMOD3, FAAP24, ROGDI, PSMB9, H2BC14, ZNF585B, CC2D1A, RELCH, AGA, TSTD3P, SLC38A10, ZIK1, PIGN, SLC4A9, ZNF91, TMEM60, IRX3, HNF4G, ZNF99, PEX3, BUB1, PLG, EIF4EBP1, ELMO3, UTP14C, LCN2, HMGN5, TMEM229B, NMB, IER3IP1, TFF3, PERP, ZNF605, AK3, SLX4, GPATCH2, ASPM, TMEM35B, CD2BP2, IFIT5, CYP4F11, TMEM94, PRSS8, ACTRT3, SLC30A6, LACTB, GOLGA8A, SREBF1, CD177, RIT2, PRXL2A, CAMK2N1, TNS4, GOT2, IDI1, ZNF319, NEK3, SMG5, HOMER1, CCNB1, BRAF, MAB21L4, HBS1L, RBMX, PDGFRL, GOLGA5, IFIT1, SON, TDRD1, DDIAS, PRAC1, INSIG2, OGFRL1, INTS8, PPIB, GGA1, SULT2B1, ATL3, BDKRB1, DARS2, CYP4V2, PAPSS1, POLA2, KLF2, MAN1A1, HACD1, KIF18A, NUPR1, KCTD1, FBXO6, MAPK3, OAS3, XPO4, CATSPERZ, PDE6C, PLPP3, TMC6, TEX30, ESPN, CDADC1

Column: 41467_2021_24380_MOESM3_ESM.xlsx-UP_Down-Genes_downregulated_by_K362AERG_versus_EV_empty_vector
Caption: Supplementary Data 1
Genes (608): HSD17B6, FCGR2A, HDGF, GASK1B, FOXO6, SPRY1, TBC1D31, GALNT1, PDK2, PCDHB8, PTGR3, GTF2H2C_2, DIO3, LMF1, FANCA, TMEM167B, PPP1R14A, MT1X, ST7, ASCC1, LOC730098, ALG12, ENTPD4, XG, PLEKHF2, LARGE1, ERVMER34-1, TUBB8, CRAT, TUBB2A, KDM5D, CHST15, MAGEA1, CARM1, PRR4, BCL3, LPA, C19orf33, CADPS2, PALM3, RHBDF1, APH1B, SP110, NAALADL2, ALCAM, ASAP2, CDC42EP1, CATSPERZ, CDK14, EFS, LTF, PEX11B, IL32, HMOX1, SELENOV, PTPRK, SEMG1, IFI27L2, DNM1, SHB, CACNB2, GALNT14, LTK, GSAP, CLCN5, MSI2, CD2BP2, UPK3A, IL15, CPAMD8, ZNF93, UBA7, KIAA1217, ZBTB7B, PTPRR, MMUT, C1QTNF3, TMEM8B, TRAPPC9, TUSC1, PHKB, PPP2R3B, TBL1XR1, FUOM, TTC39B, CARD14, GRB10, GLIS2, EPB41L4A, PALMD, HES5, UGDH, CLU, NLN, MGAT4A, RTN4, C5orf58, DENND1B, SECTM1, STON1, TSPAN12, TMC8, HIF3A, ZPLD1, RNF148, ABCD1, USP42, IFIH1, PSMB9, C14orf132, VAC14, NHERF1, ANKRD11, LAMB1, CA12, HLA-B, SDC1, FOCAD, P2RX5, SLC61A1, TUBB3, DYM, TMPRSS13, IFIT1, PRAME, PRKAA2, SLC19A1, IMMT, LRRC36, PLCD1, EML5, NHLRC4, EFNA3, CHRM3, RALBP1, FOXN4, KLHL36, UGT2B10, SLC39A11, SLC16A2, VASP, BAX, GARNL3, BAGE4, METTL22, PLPPR1, PLG, RBP7, ZFY, MET, FUCA2, MAT2A, KCNQ1, PDK3, VMO1, SHKBP1, CYGB, MAGIX, PROM2, DPYSL2, C1orf50, CNTLN, SSBP2, IFI27, ABCD3, COPB2, ALDH3B2, SLC9A5, MED18, CCDC85A, TWSG1, RAP1GAP2, FBXL16, FZD9, CAMK2D, PGAP6, NBPF6, ZNF738, ACOXL, KRTAP3-3, EIF5A, MMP10, SH2D3A, SLC38A7, FHL1, AIF1, TSPY10, EIF5A2, ZDHHC14, DHX37, C2orf72, FBXO2, HOXB6, TRMT2B, PRSS27, TSHZ1, CSMD1, H4C1, SLC30A3, TCOF1, UNC13B, EIF3A, MACROH2A2, TRIM28, CABLES1, AP3S2, HLA-A, STAP2, SIPA1, OAS2, ITPRID2, VWA2, ABCG1, ZNF174, ARMC10, CD177, CD83, ADRA2C, RIT2, SOHLH2, H2BC5, ARHGAP18, OSR2, HSD11B2, DUSP23, SMN1, HLA-E, SRGAP3, GBA3, SYNM, PRB3, BIRC3, LONP2, RGS17, UTS2R, APOL2, BHLHE23, ZNF729, NUP93, ACSS2, SEPSECS, EPHA7, PCDHGA8, VCY, DYNLT3, TMSB4X, CT45A1, OPA3, RHBG, TRIM2, LUZP2, CLPB, TNFRSF14, CA14, LGALS8, SLC22A23, SSUH2, EPC1, UGT2B11, RDH10, ZNF688, SYNGR4, THBS4, BDKRB1, GLYATL2, WDR4, ASZ1, MC1R, OOEP, TLR3, KRT14, ANP32A, SLC12A2, FAM20C, TRIM47, PKIB, ANKAR, FBRS, FBXO32, LNP1, AFP, CBLC, SLC1A3, DPYSL3, COLEC12, IKZF2, GALNT10, GAREM1, NOXA1, PLA2G2A, SHC1, TGM3, YAP1, TMEM184C, ANKS1B, PCDHGB4, SIDT1, TES, VPS9D1, CHRM2, ACADM, SLC16A9, ANKRD9, RNMT, C12orf60, RASSF5, COL16A1, TSPAN15, BCAS3, H2BC13, GRAMD1C, ZNF778, LY6E, TRAPPC1, BTN3A1, PAK1, DPEP3, C3orf18, KCNJ3, U2AF2, MARVELD2, STX19, ATL3, B4GALT7, CALHM2, H1-5, HNRNPA1, H2BC18, CERS4, KHDRBS3, VAX1, SQOR, TMSB15B, CCDC83, FAM174A, CCNO, CASP4, IRX5, MT1F, PLPP2, SLC1A7, ZNF730, NAIP, RFWD3, TMEM144, ANXA9, TYK2, SLC51A, ZNF532, CDYL2, IRX3, H2AC15, DUX4, CIMAP1D, CCDC116, HCST, KCNU1, ATP2B1, HOXC13, KCTD21, ADGRB2, ANP32D, SMAD7, SCIN, DOK6, TNFSF15, GTPBP6, ASPHD1, ESPN, ASPH, B4GALNT1, BLNK, TSPY3, GCG, SULT2B1, TNFAIP2, GATD3, SPAG9, PDE4D, METRNL, SACK1G, PRSS22, PLA2G15, GPR137, NFKB1, TLL1, CISD3, PCDHB16, DOK7, CLEC7A, DNAJC5, EPHX4, HELZ2, FHIP2A, P3H3, TNNT1, ZNF133, PLAAT4, GULP1, CPT1C, APOL1, RAD23B, IFI44, GYG2, DAPK2, SLC22A11, ZNF727, IFIT2, PPP2R2D, MLLT3, HLA-DMB, NOVA1, ROGDI, C16orf89, CAPZA2, ADGRG6, PRSS23, PLSCR1, MX1, GPR150, PPA2, AGR2, CHD9, DDX54, RTN4R, APOL3, NFIL3, LUM, KIF16B, NFYC, RIN2, SLC20A2, TESK2, FOXP4, PCED1B, BMERB1, USP11, DPYSL5, SACK1F, CDK4, TPGS2, DDX19A, CACNA1C, LDAF1, MGP, H2AJ, TINAGL1, FRG1, OCLN, UBD, ZNRF3, ACKR3, APOL6, IFI6, KMO, HYAL2, H2BC3, DECR2, MMP7, GMIP, UGT2B15, FZD2, SPTLC3, ZBBX, STARD4, RPS6KA6, TERF2, STUM, HLA-C, NR2F1, P2RY2, APP, CBLN2, LPAR2, MAP6D1, POLR1D, NEURL2, RNF208, RBL2, ITPKA, NUP188, PPP1R2, AMIGO2, ZNF821, ANO9, PITX1, MAB21L4, H2AC14, MOCOS, ZNF703, N4BP2L2, ARFGEF3, LFNG, APCDD1, TGIF1, TEKT4, CTAG1A, TSPAN8, TMEM245, APOM, ACSL5, TXNRD2, CDC42BPG, BICD1, HACD1, FAM47E, ZNF316, RMI2, CLEC18B, GAN, ATP1B1, SEMA4F, NFATC1, PCDHB15, SDC4, CPS1, NIPAL1, REC8, CCDC71, BORCS6, PLPP3, GAS6, RELB, DMTN, RSBN1L, TMEM45A, PHTF1, HDGFL2, FFAR2, FZD3, ATF7IP2, GLG1, MREG, TMEM38B, TGFBR3L, FTHL17, WTAP, MSANTD4, CDH7, MYO1F, CGN, RGS19, SLC22A10, EPS8, RCAN3, CAMK2N1, IRF1, PRPH, PLXDC2, VWF, ALB, ING3, TRPS1, RNPEP, TRIM34, NCAM2, MMP15, WLS, TTPA, SORBS1, SYT4, ITM2B, GMPR, HOXC9, CHMP4B, CTTNBP2, IL27RA, BEND7, SLC9A7, RNF19A, BRME1, PHLDA2, MGRN1, USP43, WNK3, KLHL1, ZNF467, DGKH, MME, KRT81, SLC2A6, H2AC16, SV2C, DHRSX, MALL, MAP3K4, RNF216, NUDT4, CPQ, OAS3, SVIP, LRP10, RBPMS, LRRC32, CD79A, SYNGR1, IL4R, SLITRK6, ZFP36L1, WEE1, WWC3, SLC12A7, HOXC12, KCTD1, COBL, TMEM181, MICA, KRT17

Column: 41467_2021_24380_MOESM5_ESM.xlsx-mERGEZH2-AASS
Caption: Supplementary Data 3
Genes (195): ARHGAP28, TANC2, OXGR1, ELOVL6, SPOCK1, NARS2, DAB1, MYO10, GABRB3, RASSF8, FUT8, PPP6R3, MYO1B, MKLN1, SH3RF1, NAV3, HMGXB4, MCTP2, PLCB1, ATP11B, FNIP2, SRPK2, CNTN4, ERG, SDAD1, LIMS1, FNDC3B, NFIB, ZMYND8, CASP2, MTBP, DHX35, RANBP3L, TRIO, GNAI1, STK3, TNFAIP8, RAD52, RABL3, SLCO5A1, SDK1, TMCC3, HUS1, SGMS1, TNFSF10, ORC5, C17orf67, CSMD3, ARHGAP29, MAL2, ASAP1, NEK10, RIMS2, SLC25A36, ADARB1, MACROD2, PRKAR2B, GPATCH2, NCALD, FANK1, CIT, STYK1, ENOX2, CPEB4, GDAP1, GRIK4, KSR2, SCAPER, PLD1, FAM78A, ZCCHC7, CENPO, FRYL, PIGV, KAT6A, ERP44, BCAP29, DNAH12, AFF2, ATXN3, CLTC, RALGAPA2, CAMKK2, ANKIB1, TBCEL, TBPL1, FIP1L1, VRK2, CEP192, LTN1, SHANK2, EIF3H, MYO6, KCNN2, EPB41L4B, RIMBP2, ACSS1, LRBA, LCLAT1, PPM1H, TNS3, AFF1, STK32A, SAMD3, NMNAT2, ATXN7L1, ANKS1B, LNX1, TPD52, PUM2, PAG1, SCN8A, CHD6, HERC4, PDLIM5, MTFR1, COPB1, SLC25A13, VPS13B, C2orf76, WWP1, PRKD3, RAB30, PIK3R3, SNX25, NKX6-1, PAX5, SLC35F2, NMD3, AP3S1, GRIA1, ENOX1, ATP8A2, FAF1, SH3D19, WDFY3, SMC6, MTMR3, GALNT1, CNST, LCOR, THSD7A, CCDC60, UTRN, ELF2, NR1I2, FNBP1L, PRKCE, FAM13A, TMEM181, MEF2A, HLCS, TTK, CEP350, SND1, GOLM1, PTPRO, ANK3, MYBPC1, MACF1, ATAD2, NEDD4L, DIAPH1, DISC1, BICD1, FMN1, GUCY1A2, PAPSS1, MIPOL1, UBR3, RERE, XPOT, FIRRM, TMEM117, KDM4C, DENND1A, ROCK1, CADM1, TXNDC16, OXR1, CERS6, PSD3, LEF1, SYBU, PRKD1, KCNQ3, VPS13C, KDM6A, ANKRD28, HERC3, MYO1D, GBE1, EXT1, GNAQ, SLC37A2

Column: 41467_2021_24380_MOESM5_ESM.xlsx-mERGEZH2-ABHD12
Caption: Supplementary Data 3
Genes (193): B4GALT5, HOMER2, AUTS2, KCNK13, SCAI, DYNLRB1, R3HDM2, APIP, MYCBP2, KAZN, EDEM2, TBC1D2B, MAPK14, SIPA1L3, TBC1D1, PEX14, MAGI1, ELAPOR1, CUX1, KANK1, GLB1L2, CTTNBP2NL, SFI1, CMTM4, CYRIB, RNF138, PHYHIPL, DNER, RBFOX3, LPP, MEGF9, FGD4, ILKAP, ABL1, FCHSD2, UBE2R2, EPSTI1, RTN1, DYNC1I1, BRD4, LMOD3, GNAL, KIAA0319, MFSD6, TMX4, PAMR1, SYNE2, PTPRA, E2F6, MTFMT, NFIA, FARP2, RUNX2, OPA3, SEMA4B, RHOBTB3, CHGB, C2CD3, ELL2, NCOR1, AHCYL1, SCARB2, LAPTM4B, ARID5B, SGCE, KIF3B, PHACTR4, BMPR2, PARD3, RAB3B, SH2B2, FAM174B, KIAA1614, PXN, MECOM, TLL2, UBE2E1, KLHL3, SETD7, PML, LMO7, FAM3B, CDK19, PTGR1, APP, UBR1, ZNF608, ALPK3, CUX2, IGFBP3, ZFAND3, BCL2L13, FZD1, SSH2, PLEKHB2, ELOVL7, MMP24, ZNF385B, RARB, IGF1R, WNK2, ANKH, SEMA3C, EPS8, ARK2N, TESK2, AMOTL1, STK4, TTI1, CPM, EYA1, PHLPP1, SLC9A9, PARK7, ZBTB16, RNF38, TIAM1, GNA12, CAMTA1, RNF121, RAB20, PPP4R1, SEC22C, PACSIN2, RAB21, MYO3B, EFR3A, TBC1D14, ARID2, MED30, TPST1, AKAP13, MAPKAP1, CTNNBL1, RAB1A, TCTN2, ABHD2, SPRED2, TMPRSS2, NIPA1, PLXNA4, ARHGAP20, PHC2, PPP3CB, VPS13D, CDK14, BMPR1A, PLEKHM3, FAM193A, PACS1, C1orf21, CORO2A, MSRB3, ZHX2, GRID2, PGAP1, MAP4, RBM47, THOC5, COL14A1, PALLD, MED27, ZNF236, RGMA, DAP, DOCK3, SORBS2, SASH1, ANO4, FOXN3, DDI2, SCGN, MAST4, BAIAP2L1, EWSR1, UNC13B, RAD51B, MAP2K5, ARHGAP35, CTNNA1, TBC1D8, PDE9A, EDC3, KIAA1217, ACTR1A, DERL1, TSG101, RNF145, HK1, SUFU, GAPVD1, ANP32B, LRRK1
